Gene lists read by software from the paper's tables and supplementary files (Rummagene). Names were converted to human gene symbols, whatever the organism studied; row order is not kept.

Genes (5): GPX1, MSRB1, SELENOW, SEPHS1, TXNRD1
Column: 41467_2022_28385_MOESM3_ESM.xlsx-Fig_2c-Unnamed_1

Paper: PMC8828855
